Paper: PMC6917716
Gene lists read by software from the paper's tables and supplementary files (Rummagene). Names were converted to human gene symbols, whatever the organism studied; row order is not kept.

Column: 41598_2019_55291_MOESM2_ESM.xlsx-Table-S2-Unnamed_3
Caption: Supplementary Tables S1-S14
Genes (1559): A4GALT, AADACL3, AAK1, AAMDC, AASS, ABCA1, ABCA13, ABCA2, ABCA6, ABCA9, ABCB1, ABCC5, ABCC9, ABCG4, ABHD12B, ABLIM1, ABLIM2, ABLIM3, ABO, ACER1, ACOT11, ACP5, ACSBG2, ACSL4, ACTRT3, ACVRL1, ADAM20, ADAMTS13, ADAMTS18, ADAMTS3, ADAMTS5, ADAMTSL5, ADCY1, ADCY4, ADCYAP1R1, ADGRA2, ADGRD1, ADGRG1, ADGRG2, ADGRL4, ADGRV1, ADH1B, ADK, ADM, ADORA1, ADSS2, AFAP1L2, AGBL2, AGMAT, AGR3, AGTR1, AGTR2, AHSP, AIF1L, AIFM2, AIRE, AJUBA, AK7, AKAP12, AKR1C2, ALAD, ALB, ALCAM, ALDH1A2, ALDH1A3, ALDH1L2, ALOX15, ALPL, ALS2CL, AMIGO2, AMOT, ANGPTL1, ANGPTL5, ANK2, ANKRD33B, ANO3, ANOS1, ANXA3, ANXA9, AOC2, AOC3, APCDD1L, APLNR, APLP1, APOB, APOBEC3C, APOBEC3F, APOD, AQP3, ARAP3, ARC, ARHGAP18, ARHGAP22, ARHGAP24, ARHGAP31, ARHGEF15, ARHGEF5, ARHGEF6, ARL11, ARL15, ARL2BP, ARL4D, ARMC7, ARMH1, ARMS2, ARSI, ARTN, ASAP1, ASB9, ASCC3, ASIC2, ASNS, ASPH, ASTN1, ATF1, ATF7IP2, ATP10D, ATP1B1, ATP1B2, ATP2A1, ATP2B1, ATP6V0D2, ATP6V1B1, ATP6V1C2, ATXN1L, ATXN7L1, AVPR1A, AVPR2, B3GNT7, B4GALNT4, B4GALT4, BAIAP2, BAIAP2L1, BAMBI, BANK1, BCAM, BCAT2, BCL2, BCL6, BCL7B, BDKRB1, BDNF, BEX2, BFSP1, BHMT2, BICC1, BICDL1, BICRA, BMP2, BMP4, BMP7, BNC1, BRINP2, BRSK2, BTBD16, BTG3, C10orf90, C14orf132, C16orf46, C1RL, C1S, C1orf141, C21orf58, C3, C3orf52, C4BPA, C4BPB, C5orf46, C6, CA11, CA14, CA8, CABCOCO1, CABP4, CABYR, CACNA2D1, CACNA2D4, CACNB2, CADM4, CAMK2B, CAMKK2, CAMKMT, CAPN11, CAPN12, CAPN3, CARD10, CARMIL1, CARNS1, CASP10, CASQ1, CAV2, CBLN2, CCBE1, CCDC102B, CCDC136, CCDC17, CCDC180, CCDC191, CCDC3, CCDC68, CCDC69, CCDC85A, CCDC85C, CCL11, CCM2L, CCN5, CCNB3, CCSER1, CD163L1, CD200, CD209, CD22, CD24, CD300LG, CD36, CD9, CD93, CDCA7L, CDCP1, CDH1, CDH11, CDH26, CDH3, CDH5, CDK14, CDK20, CDON, CDR2L, CDYL2, CEBPD, CELF2, CELSR1, CENPC, CEP126, CEP41, CER1, CFAP20DC, CFAP210, CFAP221, CFD, CFI, CGN, CGNL1, CGREF1, CHI3L2, CHIT1, CHODL, CHRDL1, CHRM3, CHRNA5, CHST1, CHST11, CHST2, CHST4, CHSY3, CILP, CIMAP1B, CITED2, CITED4, CKAP4, CLC, CLCN1, CLDN1, CLDN15, CLDN5, CLEC10A, CLEC1A, CLEC2L, CLEC4G, CLIC3, CLIC5, CLIP4, CLMP, CLN6, CLN8, CLSTN2, CMTM7, CNGB1, CNKSR2, CNTN1, CNTNAP2, COBL, COBLL1, COL14A1, COL25A1, COL26A1, COL4A1, COL4A2, COL4A4, COL4A5, COL6A5, COL6A6, COL7A1, COL8A1, COL8A2, COL9A1, COLEC10, COLEC12, COLQ, CORIN, CORO2A, CORO6, CP, CPEB2, CPN2, CPNE5, CPXM1, CPXM2, CPZ, CRACDL, CRB1, CRB2, CREG1, CRHR1, CRTAC1, CRTC3, CRYAB, CSDC2, CSRNP3, CSRP2, CST5, CST6, CTDSPL, CTNNA3, CTSC, CTSD, CTSV, CTSZ, CTXN1, CXADR, CXCL14, CXCL16, CYP21A2, CYP2E1, CYP2J2, CYP3A5, CYP46A1, CYP7B1, CYS1, CYSLTR1, CYTH4, DAAM2, DACH1, DACT3, DAPK1, DDT, DDX4, DHDH, DHRS2, DIRAS1, DISP1, DKK2, DKK3, DLG3, DLGAP3, DLK1, DMBT1, DMGDH, DMTN, DNAAF3, DNAI3, DNAJC6, DNPH1, DOCK3, DOCK6, DOCK8, DOK5, DPP4, DPP6, DPT, DPYD, DPYSL3, DRC11, DSC3, DSG2, DSP, DUOX1, DUOXA1, DUSP16, DYNC1I1, DYNC2I2, DYRK3, E2F5, EBF1, EBF3, EBF4, EBP, ECRG4, ECT2, EDARADD, EEPD1, EFCAB3, EFEMP1, EFHC2, EFNA1, EFNA3, EFNA5, EFS, EGFL6, EGLN3, EHBP1, EHD2, EHF, EIF5A2, EIF5B, ELAPOR2, ELFN1, ELL3, ELMO1, ELMO3, EMID1, EML1, EML3, EML6, ENDOD1, ENG, ENKD1, ENPEP, ENPP1, ENPP4, ENTPD5, EPAS1, EPB41L1, EPB42, EPCIP, EPHB6, EPHX3, EPM2A, EPS8L1, EPS8L2, ERG28, ERN2, ESAM, ESR1, ESRP2, ESYT3, EVL, EVPL, EXOC1L, EXOC3L1, EYS, EZR, F2R, F8, FAAH2, FABP4, FADS3, FAM110B, FAM13C, FAM149A, FAM178B, FAM181B, FAM184A, FAM217A, FAM221A, FAM234B, FAM241B, FAM3B, FAM9C, FAS, FAT4, FBLN5, FBXL13, FBXL16, FBXL2, FBXO2, FBXO40, FCER2, FCN3, FGB, FGF12, FGFR2, FGFR3, FHAD1, FHL1, FHL5, FIGN, FILIP1, FKBP4, FKBP7, FLI1, FLRT1, FLRT3, FLT1, FMN1, FMNL2, FMNL3, FN3K, FNDC3B, FOXP2, FREM1, FRMD4A, FRY, FRZB, FTH1, FTL, FTO, FUZ, FYB2, FZD3, FZD4, FZD7, GAL3ST2, GALNT1, GALNT12, GALNT15, GALNT16, GALNT17, GALNT18, GALNT6, GALNTL6, GARNL3, GAS1, GAS6, GATA4, GATA5, GATA6, GATM, GCA, GCK, GCLC, GCNT1, GCNT4, GDA, GDPD5, GFOD1, GFRA2, GFRA3, GIPR, GJA1, GJA4, GJA5, GJB2, GJB6, GJC3, GLCE, GLDN, GLT1D1, GMNC, GNA14, GNAT2, GNG11, GNRH1, GNS, GOLGA7B, GPER1, GPIHBP1, GPM6A, GPNMB, GPR155, GPR176, GPR21, GPR27, GPR37, GPR63, GPR75, GPRIN2, GPT, GRAMD1C, GRB7, GREB1L, GRIN2A, GRIN3B, GRIP1, GRK3, GRM5, GRM7, GSDME, GSE1, GSG1, GSTA3, GSTO1, GUCY2D, GXYLT2, H1-3, H2AC21, H2AC8, H2BC15, H2BC18, H2BC26, H2BC9, H3C4, HABP4, HAGH, HCAR2, HCFC1R1, HDGFL2, HDHD3, HEPH, HEPHL1, HERC6, HES4, HEY1, HHLA2, HIF3A, HIPK2, HIVEP3, HK2, HLCS, HLF, HMCN1, HMGCLL1, HMGN4, HOMER1, HOOK1, HOOK2, HOXA10, HOXB8, HP, HPD, HPX, HRC, HS3ST1, HSCB, HSD11B1, HSD17B1, HSF2BP, HSPA12A, HTR2B, HTR2C, HTRA1, HTRA4, ICA1, ICAM2, ID1, ID2, ID3, ID4, IFFO1, IFI27L2, IFT22, IGF2, IGF2BP2, IGF2R, IGFALS, IGSF1, IGSF8, IGSF9, IKZF4, IL11, IL13RA2, IL16, IL17RE, IL1RAP, IL33, IL34, IL4I1, INKA1, INMT, INPP4B, INPP5F, IQCK, IQGAP2, IQSEC2, IQUB, IRF9, IRX2, ITGA1, ITGA3, ITGA6, ITGAX, ITGB3BP, ITGB5, ITGBL1, ITIH5, ITLN1, ITPKA, ITSN1, IZUMO2, JAG2, JAM2, JDP2, JUND, KALRN, KANK3, KCNA2, KCNAB3, KCNB1, KCNE3, KCNJ14, KCNJ4, KCNK1, KCNK2, KCNK5, KCNMA1, KCNMB3, KCNN2, KCNS3, KCTD11, KCTD15, KIAA1755, KIF18A, KIF21A, KIF21B, KIF26A, KIF27, KIF6, KIFC1, KIFC2, KIFC3, KL, KLF8, KLHDC8A, KLHDC9, KLHL25, KLHL3, KLHL32, KLHL4, KLK11, KLK4, KLK6, KLK7, KLK8, KPNA3, KRABD2, KRT14, KRT222, KRT7, KRT8, LAMA2, LAMB1, LAMB2, LAMC1, LAMC2, LAMP1, LBHD2, LCA5L, LDB2, LEMD1, LENG8, LEP, LGALS2, LGMN, LHX6, LILRB5, LIMS1, LIMS2, LIN9, LIPA, LIPG, LLGL2, LMNTD2, LMO7, LMOD1, LMTK3, LNP1, LNPEP, LPAR5, LPCAT2, LRFN5, LRP2, LRP6, LRRC1, LRRC10B, LRRC17, LRRC36, LRRC39, LRRC42, LRRN2, LRTOMT, LSAMP, LSR, LTB4R, LTB4R2, LUZP2, LY6E, LY6K, LYNX1, LYPD6, LZTS3, MAB21L2, MACROH2A2, MAGED1, MALL, MALRD1, MAMLD1, MAN1C1, MAOB, MAP1B, MAP3K21, MAP3K9, MAP7D1, MAP7D2, MAP7D3, MAPK11, MAPK4, MAPRE2, MARCHF2, MARK1, MASP1, MATCAP1, MATCAP2, MATK, MATN3, MBD2, MBNL3, MBP, MCAM, MCCC2, MCF2L, MCTP1, MCTP2, MCU, MCUR1, MDGA1, MDH1B, MECOM, MED12L, MED30, MEF2C, MEGF9, MEIS1, MEOX2, MET, MFAP4, MFNG, MGAT4A, MGP, MICAL2, MIF, MISP, MITF, MKX, MLXIP, MME, MMP19, MMP23B, MMP24, MMP27, MMP7, MMP9, MMRN2, MND1, MOCOS, MOGAT1, MOSPD2, MPP7, MREG, MRO, MRPL48, MRTFB, MS4A14, MSLN, MSMO1, MSR1, MST1R, MSTN, MT1M, MTMR7, MTSS2, MTURN, MVD, MYBPC3, MYC, MYCT1, MYH7B, MYL9, MYLK, MYO10, MYO1B, MYO1C, MYO1D, MYO1E, MYO3A, MYO5A, MYO5B, MYO7B, MYO9B, MYOF, MYOZ2, MYRF, N4BP3, NABP1, NALCN, NALF2, NAP1L3, NAV1, NAV3, NBEAL2, NCALD, NDFIP2, NDNF, NDP, NDRG4, NDST1, NEB, NEBL, NECAB1, NEDD4L, NEGR1, NEK11, NEK6, NELL1, NEO1, NETO2, NEXN, NFASC, NFATC2, NFE2, NFE2L3, NHERF1, NHSL1, NID1, NKX3-1, NLRC3, NLRC5, NME5, NMT2, NNAT, NOS3, NOSTRIN, NOTCH3, NOTCH4, NOVA1, NOVA2, NOXA1, NPL, NPM3, NPNT, NPPC, NPR3, NPVF, NPY1R, NPY5R, NQO1, NR1H3, NR2C2AP, NR2F2, NRCAM, NRP1, NRSN1, NRXN1, NSG1, NSUN7, NT5C2, NTF3, NTN4, NUAK1, NUDCD1, NUPR1, NXPH2, NXPH3, OAS1, OAT, OCLN, ODC1, OGFRL1, OLFM2, OPLAH, OPTN, OSCP1, OSGIN2, OSR1, OTUB2, OTUD7A, OTUD7B, OXTR, P2RY14, P2RY2, P2RY6, P4HA2, P4HTM, PACC1, PADI4, PALM2AKAP2, PALMD, PARD6B, PARP16, PARP3, PATJ, PAWR, PAX6, PCDH1, PCDH10, PCDHA13, PCDHA9, PCDHGA12, PCK2, PCLO, PCOLCE2, PCP4, PCSK1N, PCSK2, PCSK6, PCSK9, PDCD1, PDE1B, PDE2A, PDE3A, PDE4DIP, PDGFD, PDGFRL, PDLIM2, PDLIM3, PDLIM4, PDLIM5, PDPN, PDZD2, PDZK1IP1, PDZRN4, PECAM1, PEG10, PEG3, PEMT, PERP, PF4V1, PFDN5, PGF, PGRMC1, PHETA2, PIGS, PIGZ, PIK3R1, PINK1, PIR, PKHD1L1, PKLR, PKN3, PKP1, PLA2G15, PLA2G2A, PLA2G7, PLAAT1, PLAAT3, PLAAT4, PLAC8, PLAC9, PLB1, PLBD2, PLCB1, PLCB4, PLCXD1, PLCXD3, PLEK, PLEKHG3, PLEKHG5, PLEKHG6, PLIN3, PLLP, PLOD2, PLP2, PLTP, PLVAP, PLXNA4, PLXND1, PM20D2, PMEPA1, PNLIPRP1, PODXL, POLM, POLR2D, PON3, POPDC1, POPDC2, POPDC3, POSTN, POU1F1, PPFIBP1, PPIL6, PPIP5K1, PPM1K, PPP1R14C, PPP1R16B, PPP1R1B, PPP1R9A, PPP2R5B, PPP4R4, PRKCI, PRKCZ, PRKN, PRNP, PROCR, PRR15, PRRG3, PRSS22, PRSS35, PSD3, PSME1, PTCH2, PTGDR, PTGER2, PTGFR, PTGIS, PTGS2, PTH1R, PTK7, PTP4A1, PTPN4, PTPRB, PTPRG, PTPRK, PTPRM, PTPRQ, PTPRT, PTPRU, PTPRZ1, PYGL, R3HDM1, RAB15, RAB30, RAB38, RAB42, RAB6B, RAD21L1, RALGPS2, RAMP1, RAMP3, RAP1GAP, RAP2B, RAPGEF3, RAPGEF4, RAPGEF5, RARRES2, RASA3, RASD1, RASL10A, RASL11B, RASL12, RASSF10, RASSF6, RASSF7, RAVER2, RBM20, RBM23, RBM24, RBP1, RBP7, RBPMS, RBPMS2, RDH10, RERG, RETREG1, RFLNA, RFTN1, RFX2, RGL3, RGS1, RGS14, RGS5, RHOBTB3, RHOU, RHPN2, RIBC1, RIMKLA, RIPK4, RIPOR3, RMDN3, RNASE1, RND3, RNF150, RNF152, RNF157, RNF180, RNF227, ROBO4, ROCK2, ROGDI, ROR2, RORB, RORC, RPH3AL, RPRM, RPS12, RPS21, RPS24, RPS27A, RPS3, RPS6, RPS6KA1, RPS6KL1, RRAGD, RRAS2, RRP7A, RSL24D1, RSPH9, RSPO1, RSPO3, RTKN, RTN1, RTN4R, RUNDC3B, RXFP1, RYR1, RYR2, RYR3, S100A3, S100A6, S100A8, S100A9, S100P, S1PR1, S1PR5, SACK1B, SACK1G, SACK1H, SAMD15, SASH1, SAXO1, SCAND3, SCARB1, SCARF1, SCCPDH, SCEL, SCG5, SCN9A, SCNN1A, SCNN1D, SCRN1, SCUBE3, SCX, SDK1, SDR42E1, SEC16B, SEC22B, SEC61A2, SELL, SEMA3A, SEMA3G, SEMA4D, SEMA5B, SEPTIN11, SERPINB1, SERPINB6, SERPINB9, SERPINE2, SESN1, SFTPD, SGCB, SGCG, SGIP1, SGMS2, SGPP2, SH3BP4, SH3D19, SH3GL3, SH3TC1, SHANK3, SHF, SHISA4, SHROOM2, SHROOM3, SHROOM4, SIGIRR, SIX2, SKP2, SLAIN1, SLC16A1, SLC16A14, SLC16A9, SLC17A7, SLC1A1, SLC22A23, SLC22A4, SLC24A2, SLC24A3, SLC26A4, SLC26A7, SLC2A8, SLC34A2, SLC35G1, SLC36A1, SLC38A11, SLC38A2, SLC38A3, SLC38A7, SLC39A8, SLC41A2, SLC5A11, SLC5A7, SLC6A16, SLC6A3, SLC6A4, SLC6A8, SLC6A9, SLC7A10, SLCO2B1, SLCO5A1, SLIT3, SMAD3, SMCO3, SMIM10L2A, SMIM10L2B, SMIM13, SMIM8, SMKR1, SMPD3, SMTNL2, SNCA, SNCG, SNTG1, SNX10, SORBS1, SORBS2, SORCS3, SOX12, SOX13, SP6, SPATA22, SPATA31F3, SPATA6L, SPATA9, SPINT2, SPMIP8, SPOCD1, SPOCK1, SPP1, SPRN, SPRY4, SPTBN1, SRC, SRPX2, SRRM3, SRRM5, SRXN1, SSTR1, SSTR2, SSTR3, SSUH2, SSX2IP, ST6GAL1, ST6GAL2, STAB1, STAC, STARD9, STC1, STC2, STEAP4, STK26, STMN2, STMN4, STOML3, STS, STUM, SUCO, SUFU, SULF1, SULF2, SULT1B1, SULT4A1, SUSD1, SVEP1, SYNM, SYNPO, SYPL2, SYT10, SYT11, SYT12, SYT14, SYT9, SYTL1, SYTL5, TACSTD2, TAGAP, TAGLN, TBC1D16, TBC1D30, TBC1D9B, TBKBP1, TBX15, TBX3, TBXA2R, TCEAL2, TCEAL4, TCEAL7, TCF15, TCF19, TCF4, TCF7L2, TCTN3, TEAD4, TEF, TENT5C, TEX2, TFRC, TGFB2, TGIF1, TGM2, TGM3, THBS1, THBS3, THOC6, TIE1, TIGAR, TIMP1, TIMP3, TINAGL1, TJP3, TLCD4, TLCD5, TLR2, TLR3, TLR6, TM4SF1, TM4SF19, TM6SF1, TM6SF2, TM7SF2, TMC5, TMC7, TMCC1, TMEM106A, TMEM108, TMEM125, TMEM131L, TMEM132B, TMEM140, TMEM144, TMEM151A, TMEM176A, TMEM176B, TMEM178A, TMEM191C, TMEM238, TMEM254, TMEM44, TMEM45A, TMEM51, TMEM54, TMEM63A, TMEM9, TMEM98, TMOD1, TMOD2, TMT1B, TMTC1, TNC, TNFRSF11A, TNFRSF11B, TNFRSF25, TNIP3, TNK1, TNNI2, TNNT1, TNNT2, TNNT3, TNS1, TPMT, TPT1, TRAF5, TRAIP, TRAK1, TREM2, TREML1, TRIM29, TRIM36, TRIM66, TRIM9, TRIP6, TRNP1, TRPC4, TRPC6, TRPM8, TSPAN14, TSPAN2, TSPAN33, TSPAN5, TSPAN7, TSPAN8, TSPOAP1, TSTD1, TTC7B, TTLL10, TTR, TTYH2, TUBA1A, TUBA1C, TUBA4A, TUBB4B, TUFT1, TULP4, TUSC3, TVP23A, TWIST2, TYW3, UAP1L1, UBE2G2, UBXN8, UCHL1, UGCG, UGT1A1, UGT8, UHRF2, ULBP1, UNC119, UNC13B, UNC5D, UPK3B, USH1C, USH2A, USHBP1, USP36, USP43, USP51, USP53, VAMP8, VANGL2, VAX2, VCAM1, VEGFC, VEGFD, VIPR2, VLDLR, VOPP1, VPS37D, VSTM2L, VTN, VWA7, VWCE, VWF, WASF1, WDR17, WDR19, WDR64, WEE1, WFDC2, WFS1, WNT2B, WNT3, WNT5A, WNT7B, WNT9A, WSCD1, WT1, WWC1, XPNPEP2, XYLB, YES1, YWHAG, ZAP70, ZBED2, ZC3H7A, ZCCHC8, ZDHHC23, ZEB2, ZFHX2, ZFP90, ZFPM1, ZFYVE26, ZKSCAN7, ZMYND10, ZMYND15, ZNF106, ZNF124, ZNF185, ZNF22, ZNF366, ZNF432, ZNF485, ZNF563, ZNF581, ZNF589, ZNF668, ZNF680, ZNF695, ZNF711, ZNF74, ZNF804A, ZSCAN12, ZSCAN31

Column: 41598_2019_55291_MOESM2_ESM.xlsx-Table-S3-Unnamed_3
Caption: Supplementary Tables S1-S14
Genes (175): AARS1, ABCA1, ABLIM3, ACOT11, ACSL3, ADAMTSL2, ADGRG1, AFAP1L1, AGL, AKAP12, AKR1C2, ALAD, ALCAM, ANGPTL5, ANKRD33B, ANKS1B, AOC2, ATF7IP2, ATP6V1B1, BCL6, BHMT2, C1QTNF1, C4BPA, C4BPB, CA11, CBLN2, CCDC191, CCDC3, CCN5, CD300LG, CD93, CDK14, CDK20, CEP85L, CETP, CFI, CLIP4, COQ6, COQ8A, CP, CSDC2, CYSLTR1, DHRS11, DMGDH, DNAH17, DUSP10, DYNC1I1, DYNC2I2, E2F5, EBF4, EFHC1, EFS, ENTPD5, EPAS1, EPB41L1, ESR1, FAM3B, FBXL2, FCER2, FOXP2, GARNL3, GCA, GGCT, GPR27, GPRIN2, GPT, GRIP1, H2BC26, HACD4, HAGH, HDHD3, HEBP2, HERC6, HOXA10, HSPD1, ID3, ID4, IL33, IQCK, IQUB, KCNMA1, KLK8, L3MBTL4, LAMB1, LETM1, LTB4R2, LTO1, LUC7L3, LUZP2, MANBA, MBP, MMACHC, MOGAT1, MYO10, MYO18B, NDUFB4, NDUFV1, NEDD4L, NEK11, NOS1AP, NOTCH4, NPVF, NR2F1, PCP4L1, PDHX, PELI3, PERP, PGF, PHETA2, PINK1, PLVAP, PPM1K, PPP2R2B, PTGDR, PTPRZ1, PUM2, RAD21L1, RAD51B, RAP2C, RAVER2, REEP6, RSPH9, SARS2, SBSPON, SCCPDH, SCN9A, SCNN1A, SCTR, SEMA7A, SERPINB6, SIX2, SKP2, SLAMF1, SLC25A10, SLC25A14, SLC25A27, SLC2A8, SLC34A2, SLC35G1, SNX10, SPR, SSTR2, STK26, STK32C, STS, SULT1B1, TALDO1, TCIM, TEX2, TIGAR, TIMCC, TMEM135, TMT1B, TNFSF11, TRIP6, TSHR, TSKU, TSTD1, TTC7B, UBAC1, UBE2G2, UBXN11, UNC13C, UROS, USP51, VIPR2, VKORC1L1, WNT2B, ZBED8, ZC3H12A, ZFAND1, ZFP90, ZNF461, ZNF607, ZNF711

Column: 41598_2019_55291_MOESM2_ESM.xlsx-Table-S5-Unnamed_1
Caption: Supplementary Tables S1-S14
Genes (94): ADCY1, ADCY4, ADH1A, ADORA1, AGTR1, AGTR2, AJUBA, AKAP12, AKR1B10, AKR1C4, ALDH1A2, ALDH1A3, ALOX15, AMOT, APLNR, AVPR2, BMP2, CAMK2B, CELSR1, CHRM3, CNGB1, CRB1, CRHR1, CYSLTR1, DLG3, FAT4, FZD3, FZD4, FZD7, GNG11, GNG2, GPER1, GRM7, HCAR2, JUND, LHCGR, LTB4R, LTB4R2, NDP, NPR3, NPY1R, NT5C1B, P2RY14, PATJ, PDE1B, PDE1C, PDE2A, PDE3A, PLA2G2A, PLA2G7, PLAAT3, PLAAT4, PLB1, PPP1R14C, PPP2R5B, PRKAR1A, PRKCZ, PTGDR, PTGER2, PTGFR, PTGIS, PTGS2, PTH1R, RAP1GAP, RAPGEF3, RAPGEF4, RASSF6, RBP1, RBP7, RDH10, RGS14, ROCK2, ROR2, RPS6KA1, RSPO3, RYR1, RYR2, RYR3, S1PR1, SKP2, SMAD3, SRC, SSTR3, TBXA2R, TEAD4, VIPR2, WNT2B, WNT3, WNT5A, WNT7B, WNT9A, WWC1, YWHAG, YWHAQ

Column: 41598_2019_55291_MOESM2_ESM.xlsx-Table-S6-Synergistic_regulation_of_gene_expression_by_T_and_WSD_Genes_highlighted_in_grey_are_significantly_regulated_by_T_WSD_adjusted_p_0_1
Caption: Supplementary Tables S1-S14
Genes (345): AAK1, ABCB8, ABHD1, ABHD11, ABO, ABT1, ACOX2, ACSBG2, ADAM9, ADCY4, AGO3, AGO4, AGTPBP1, AIMP2, AKAP11, ALDH16A1, ALDH3A2, ALOX15, ALS2CL, ANAPC11, APC, APEX1, APRT, ARC, ARHGAP10, ARL11, ASB2, ASIC2, ATP1B1, ATP5MC1, ATRN, BDKRB1, BOP1, BUD31, BZW1, CA2, CACNA2D1, CAPN12, CAPN3, CAPRIN1, CCR3, CCT3, CCT4, CCT6A, CCT8, CDC42BPA, CDKL4, CFAP20, CFAP44, CNBP, CNGB1, COPS3, COPZ1, CORIN, CPSF2, CRACD, CRB1, CRIP3, CSE1L, CSNK1A1, CST6, CTNNA3, CUTA, CYP2E1, CYP51A1, DAD1, DCAF6, DDT, DHH, DHRS11, DIPK1C, DLAT, DMAC1, DNAJC8, DNASE2B, DOCK3, DPP3, DST, DYRK3, EEF1G, EGFL6, EHD1, EIF2S1, EIF4A1, EIF5B, ELK1, ELMO1, ELP5, EMC7, ERC1, EVPL, EZR, FANCC, FARS2, FASN, FASTKD2, FAT4, FCHSD2, FCMR, FGL1, FIGN, FMN1, FNDC3B, FOSL2, FREM1, FTL, G6PD, GJA1, GLRX3, GNAQ, GNB2, GPR107, GPR137B, GTF2H4, HAS1, HEXB, HMBOX1, HMCN1, HMOX1, HNRNPA0, HNRNPF, HTR2B, HTR2C, IAH1, IARS1, IGSF9, IKBKE, ILF2, IMPDH2, INSIG1, ITPKC, JUNB, KALRN, KCNA2, KCTD9, KLF12, KLF8, KLK11, KRABD2, KRABD3, KRT8, LDLR, LENG8, LIMS1, LRATD1, LRRN2, LYPLA1, LYST, MALSU1, MAOB, MAP4, MAP7D2, MCCC2, MCTP1, MDH1, MED12L, MED23, MIF, MIIP, MISP, MLLT10, MLXIP, MMAB, MPC1, MRFAP1, MRPL3, MRPL46, MRPL47, MRPS14, MRPS2, MRPS22, MT1M, MTPAP, MTURN, MTX1, MVD, MYBPC3, MYO7B, NBEAL1, NCAPH2, NDOR1, NDUFA1, NDUFA5, NDUFAF4, NDUFB1, NEK3, NFASC, NFAT5, NHS, NIN, NNAT, NOL8, NRG4, NSDHL, NSG1, NUBP1, OCIAD1, ODAD4, OLA1, OSCP1, OSGIN2, OTUB2, P2RY6, PCSK1N, PCSK4, PCYT2, PDHB, PDK1, PDLIM3, PEF1, PF4, PFDN6, PFKL, PFKM, PHACTR1, PHB1, PHB2, PHF21A, PHYH, PHYHD1, PMPCB, PNPLA3, PNPT1, POLR2B, POPDC3, PPIA, PPIP5K1, PPP2R2A, PRDX3, PROSER1, PSD3, PSMA1, PSMA3, PSMB1, PSMB4, PSMC2, PSMD13, PSMD6, PSMD7, PTCD3, PTCH2, PTPN4, PUF60, PWWP2A, QPCTL, QSER1, RABL2B, RAMAC, RASAL2, RGS6, ROCK1, ROGDI, RPL23A, RPL3, RPL6, RPN1, RPS19BP1, RSPO3, RUVBL2, RYR2, SCHIP1, SCUBE3, SDHAF2, SEC14L2, SEMA5B, SGIP1, SHANK3, SLC20A1, SLC25A1, SLC25A10, SLC2A5, SLC38A7, SLIRP, SLIT3, SMAD6, SNCG, SOCS3, SON, SPACA6, SPATS2L, SPMIP8, SQLE, STIM2, STX16, SUFU, SURF1, SV2C, SVEP1, SYNE1, SYNJ1, SYPL2, TADA3, TARS1, TCAP, TCF7L2, TCP1, TERB2, TFB2M, TINF2, TM6SF1, TMCC1, TMEM106A, TMEM151A, TMEM186, TMEM229A, TMX2, TNNT3, TOP3A, TRMT1, TSFM, TTC3, TTC39B, TTI1, TTI2, TUT7, TXNL4A, UBN2, UBR1, UBR7, UFD1, UNC5D, UQCC5, USP34, UTRN, VPS13C, WDR5, WDR82, WIPF1, WNK1, WNT3, XYLB, YJEFN3, ZAP70, ZFHX2, ZFPM1, ZFTRAF1, ZFYVE21, ZNF22, ZNF407, ZNF462, ZNF589, ZNF652, ZNF8, ZNHIT1, ZSCAN12

Column: 41598_2019_55291_MOESM2_ESM.xlsx-Table-S7-Unnamed_1
Caption: Supplementary Tables S1-S14
Genes (186): ADAMTS5, ADCY1, ADH1B, ADHFE1, AKAP12, ALDH1L2, AMIGO2, AMOT, ANO3, ARMS2, ASIC2, ATP1B1, ATP6V0D2, BANK1, BHMT2, BRINP1, C10orf71, C1orf141, C5orf46, C6, C6orf163, C8B, CA11, CACNA2D1, CCDC136, CCDC42, CCL11, CDYL2, CENPH, CHIT1, CHRDL1, CLEC2L, COL25A1, CRABP2, CRLS1, CRYAB, CXCL14, CYP2E1, DCSTAMP, DDT, DHDH, DMBT1, DMGDH, DNAJC6, DOCK3, DSG2, DSP, EEPD1, EGFL6, EHF, EYS, FAM234B, FAM3B, FBLN5, FBXO2, FMN1, FMNL2, GCK, GJB7, GLCE, GLIS1, GMNC, GNA14, GPLD1, GREB1L, GSG1, GUCY2D, HSD11B1, ID4, IL1RN, ITGAX, ITSN1, IZUMO2, KCNA2, KCNB1, KIF27, KLHL4, KLK11, LAMC2, LEP, LIPG, LIX1, LNP1, LRRN2, LUZP2, MAMLD1, MAP1B, MAP3K21, MARCHF2, MARK1, MATK, MCAM, MECOM, MFAP4, MMD, MME, MMP7, MRPS30, MSR1, MYLK, MYO3A, MYO3B, NEK11, NELL2, NEXN, NFE2, NKX3-1, NLGN1, NNAT, NPR3, NQO1, NRCAM, NUAK1, OPLAH, OTUB2, OVCH1, OXTR, PALMD, PARD6B, PCK2, PCLO, PCSK2, PDLIM3, PFKFB1, PLA2G7, PLAAT1, PLCXD3, PLEK, PLIN3, PPIP5K1, PPP1R1B, PRKN, PRSS56, PTPN4, RAP1GAP, RARRES2, RASSF6, RASSF7, RFTN1, RGL3, RHOU, RNF157, RNF175, SEMA3A, SEMA5B, SEPTIN11, SHF, SLAMF9, SLC24A2, SLC24A3, SLC26A5, SLC26A7, SLC38A11, SLC38A3, SLC6A4, SMCO3, SP6, SPP1, SSUH2, ST18, STS, STUM, SULT4A1, SUSD1, SYT12, TBX15, THEMIS2, TIMP3, TM4SF19, TMEM178A, TMEM178B, TMEM254, TMEM54, TNIP3, TNK1, TPT1, TRAIP, TSPAN33, TUFT1, UCHL1, UNC5D, VTN, WEE1, WNT3, ZFHX2, ZNF804A

Column: 41598_2019_55291_MOESM2_ESM.xlsx-Table-S8-Unnamed_16
Caption: Supplementary Tables S1-S14
Genes (250): ABCC3, ABR, ACTL8, ADAM33, ADCY10, ADCY2, ADCY5, ADCYAP1R1, ADGRA1, ADGRG1, ADRA2B, AGAP1, ANKFY1, AOPEP, AP1B1, APBA2, APLNR, ARHGEF10, ARHGEF2, ARPC2, ATP11A, BAIAP2, BCL7A, BLM, BPIFB3, BRCA1, BTBD19, BTD, C1QL1, C21orf58, C3, CACNA1A, CACNA1H, CAMKK2, CANT1, CCDC3, CCDC40, CCDC8, CD93, CDC42BPB, CDKN2B, CELF5, CETP, CFAP46, CHAF1A, CMIP, CNTFR, COL18A1, CPNE9, CRAMP1, CRTC1, CRYL1, CUX1, CYP26B1, CYP26C1, DCTN6, DIP2C, DNM1, DNM2, DTX2, DUSP22, EBF4, EEIG1, EFNA5, EIF2B5, EIPR1, ELFN2, ENTPD4, EPAS1, EPHB2, EPS15L1, ERFE, FAM135B, FAM178B, FARP1, FBF1, FBLN1, FNIP2, GAL, GALNT17, GALNT9, GATA4, GATA6, GDF6, GGT7, GLIPR2, GLYR1, GMFG, GNAO1, GRAMD4, GRAP2, GRB10, GRHL2, GRM7, GSE1, GTF2F2, GUCY2D, HAS1, HDAC4, HIC1, HPCAL1, HS3ST6, HSPA12A, HTRA1, IFT140, IFT80, IL17RD, IL4I1, INTS11, IRF2, ISLR2, ITGAX, ITPA, KCNIP3, KCNT1, KIAA1217, KIF17, KIF21B, KIRREL1, KLHL26, KNDC1, KRT8, LAMC3, LDLRAD4, LHFPL2, LMO7, LMTK1, LRP1, LRP5, LZTS1, MAB21L2, MAD1L1, MAFK, MAP3K6, MAP7D1, MCAT, MCM3AP, MCPH1, MCU, MFSD1, MICB, MKX, MLLT1, MLLT6, MMP15, MS4A15, MSC, MST1R, MTUS2, MYH7B, MYH9, MYO9B, NAV1, NBEA, NBR1, NDST1, NDUFA8, NEK6, NFIA, NHERF1, NOCT, NOS3, NOTCH1, NPEPPS, NRP2, PAK6, PALM, PDE9A, PDZK1IP1, PECAM1, PERM1, PFKFB3, PITPNA, PITPNM3, PLEKHA6, PLPPR3, PLXNB2, PMEPA1, PPP1R18, PPP1R37, PRKCSH, PTCH1, PTGDS, PTPRF, PTPRG, RAD52, RAI1, RALGPS1, RASA3, RBFOX3, RIN3, RNF207, RNF224, ROBO1, ROR2, RPH3AL, RPTOR, RUFY1, RUFY3, S1PR5, SBNO2, SCARF2, SEPTIN9, SERINC5, SERPINB1, SH3BP5, SH3PXD2A, SHC2, SHMT1, SLC4A2, SLC66A2, SLC6A6, SLX9, SMAD6, SMTNL2, SNRPA, SNX29, SPRED2, SPTBN5, SSTR3, ST3GAL1, STAB1, STK11, STK24, STK32C, STRADA, SUN1, TACC2, TAOK3, TIMM44, TMCO4, TMEM259, TNFRSF1B, TNK1, TNS3, TOPORS, TPD52L2, TSPAN14, UBA52, UTRN, VDR, VIPR2, VPS37B, WDFY1, WFDC1, WNT7B, XXYLT1, ZFTA, ZNF423, ZNF671

Column: 41598_2019_55291_MOESM2_ESM.xlsx-Table-S8-Unnamed_21
Caption: Supplementary Tables S1-S14
Genes (40): ASCL1, ASPG, C21orf58, CD93, CMIP, COLGALT1, CTXN1, CYGB, DLX4, GATA5, GMFG, GPBAR1, IST1, KCNT1, KCTD6, LIMD2, MAB21L1, MATN3, MED31, MISP, MZB1, NBR1, PAX8, PFKFB3, RARRES1, RIPPLY3, RNF227, RPS28, SECTM1, SEMA6B, SEPTIN9, SHF, SLC4A2, SLC6A3, SMTNL2, SUN1, TFF2, TRIM29, YBEY, ZNF671

Column: 41598_2019_55291_MOESM2_ESM.xlsx-Table-S8-Unnamed_26
Caption: Supplementary Tables S1-S14
Genes (133): AAR2, ADM, ASB6, ASCL1, ASPG, BANP, BCL2, BICRA, C16orf95, CCN4, CCND1, CDC16, CHSY1, CIB3, CILP2, CLRN3, COLGALT1, COX6B2, CTRC, CYGB, DACT2, DCHS1, DLX4, DNAH17, DUOX1, DYRK1A, EGFL7, EIF3H, ENPP2, ENTPD2, FAM53A, FFAR2, FOXP4, FREM1, FZD8, GATA5, GMDS, GPR78, GRIP2, GUCA2B, HIF1A, HIVEP3, HRH3, ICOS, IL6, INPP5A, IST1, JUND, KCNJ1, KCTD6, KIF26A, LINGO3, LONRF2, LRRC70, MAFB, MATN3, MC4R, MEAK7, MEDAG, MEX3D, MISP, MRPL23, MYEOV, MZB1, N4BP2, NCK2, NCOR2, NCR2, NFIX, NGF, NRARP, ODF2L, OR6S1, PABPN1L, PAK4, PAPLN, PAX8, PDGFA, PDPN, PDYN, PITPNM3, PLEKHG6, PODN, POLR1A, PPFIA1, PRKAG3, PRMT2IP, PSME3IP1, PTGER2, PTPRS, RAB28, RGS16, RIPPLY3, RNF227, RP1L1, RXRA, SCGB1A1, SECTM1, SEMA6B, SHF, SLC25A4, SLC6A3, SLX9, SMOC2, SMTNL2, SNAI2, SORCS2, SPP2, SRC, SRP14, SSTR5, STRBP, STRIP1, TCEA2, TFF2, TM4SF4, TM9SF2, TMC3, TMEM250, TNK2, TRIM29, UBXN2B, UTP14A, VAV2, VDR, WDR27, ZBED1, ZNF366, ZNF438, ZNF613, ZNF664, ZNF770, ZSWIM7

Column: 41598_2019_55291_MOESM2_ESM.xlsx-Table-S9-Unnamed_16
Caption: Supplementary Tables S1-S14
Genes (62): ABLIM2, BAIAP2, BIN3, BTD, CACNA1H, CAMKK2, CCDC3, CELF5, CPE, DDX31, DTX2, DUSP22, ELMOD3, GLIPR2, GRAMD4, HCRTR2, HOXA10, HS6ST2, HSPB6, HTRA1, IFT80, IL4I1, KIAA1671, KIF17, KIRREL3, KLF15, KLHL26, KRI1, KRT7, LDLRAD4, MCM3AP, MLLT6, MYO7A, MYO9B, MYRF, NBEA, NCOR2, NFIA, NOCT, PDE9A, PDLIM2, POU2F2, RAD52, RAI1, RCOR1, RIMBP2, RPTOR, SCARF2, SCNN1G, SEPTIN9, SHANK2, SLC38A10, SNTG1, TACC3, TCF3, TPCN1, TRAPPC12, UBA52, VAT1, VPS37B, WNT7B, XXYLT1

Column: 41598_2019_55291_MOESM2_ESM.xlsx-Table-S9-Unnamed_21
Caption: Supplementary Tables S1-S14
Genes (20): ALKBH5, AMBRA1, ASPG, CENATAC, GATA5, GPR50, HEATR1, JADE2, KCTD6, LRRC63, MAB21L1, MATN3, MYO7A, PROSER3, RETSAT, SEMA6B, SNAPC4, TACC3, YBEY, ZNF596

Column: 41598_2019_55291_MOESM2_ESM.xlsx-Table-S9-Unnamed_26
Caption: Supplementary Tables S1-S14
Genes (47): AAR2, ACTL8, ALKBH5, AMBRA1, ASPG, CBY3, CENATAC, CHSY1, CILP2, DCD, DNAH17, DNAJB6, EBF3, EGFL7, EIF3H, FAM53A, GATA5, GPR50, GPR78, HEATR1, HIF1A, HOXB1, JADE2, KCTD6, LRRC63, MATN3, NFIX, NKD2, PDGFA, PJA1, PLPP7, PTBP1, RAB28, RP1L1, SEMA6B, SNAPC4, ST6GALNAC1, STRIP1, SUSD1, TINAGL1, TMEM217, UTP14A, VDAC3, VDR, WDR27, ZNF596, ZSWIM7

Column: 41598_2019_55291_MOESM2_ESM.xlsx-Table-S10-Unnamed_16
Caption: Supplementary Tables S1-S14
Genes (23): ABLIM2, CASKIN1, COL4A1, FAM178B, FLT4, GNAS, GRAMD4, HDAC4, IL4I1, KCNH1, KIF21B, KRT7, MSN, PARD6G, PDLIM2, RALGPS1, REPS2, SDK2, SGTA, SHANK3, SNTG1, USP11, VAT1

Column: 41598_2019_55291_MOESM2_ESM.xlsx-Table-S10-Unnamed_26
Caption: Supplementary Tables S1-S14
Genes (23): ABT1, ANAPC4, CILP2, COL16A1, DHRS7B, FAM53A, GATA5, GPR78, NFIX, ODF2L, PDGFA, PPP1R26, RP1L1, RPP40, SNAPC4, SSTR5, TCEA2, TSHZ3, TSPAN2, UTP14A, VDAC3, WDR27, YJU2B

Column: 41598_2019_Article_55291.nxml--Gene_name
Caption: that also overlapped or were within 5 kb of a DMR. Of these DEGs, 1**2**  Correlations between gene expression and DNA methylation in omental WATSymbolC21orf58MATN3CD93CTXN1SMTNL2RNF227TRIM29MISPMAB21L2GATA5SHFSLC6A3GUCY2DCCDC3MYH7BADCYAP1R1GALNT17EPAS1PMEPA1APLNRKIF21BADGRG1PECAM1NDST1HSPA12AMYO9BPTPRGRASA3TSPAN14EFNA5BAIAP2MST1RMCUSLC9A3R1GATA6SSTR3C3PDZK1IP1LMO7KRT8IL4I1ITGAXNAV1NEK6STAB1RPH3ALNOS3MAP7D1GSE1CAMKK2HTRA1FAM178BROR2MKXEBF4GRM7VIPR2TNK1WNT7BS1PR5GATA4WSD vs CHOXA10
Genes (11): CCT8, CDC42BPA, DDT, ERC1, FTL, KLF8, NIN, PHB2, RYR2, VPS13C, ZNF589

Column: 41598_2019_Article_55291.nxml--TWSDC
Genes (62): ADCYAP1R1, ADGRG1, APLNR, BAIAP2, C21orf58, C3, CAMKK2, CCDC3, CD93, CTXN1, EBF4, EFNA5, EPAS1, FAM178B, GALNT17, GATA4, GATA5, GATA6, GRM7, GSE1, GUCY2D, HOXA10, HSPA12A, HTRA1, IL4I1, ITGAX, KIF21B, KRT8, LMO7, MAB21L2, MAP7D1, MATN3, MCU, MISP, MKX, MST1R, MYH7B, MYO9B, NAV1, NDST1, NEK6, NHERF1, NOS3, PDZK1IP1, PECAM1, PMEPA1, PTPRG, RASA3, RNF227, ROR2, RPH3AL, S1PR5, SHF, SLC6A3, SMTNL2, SSTR3, STAB1, TNK1, TRIM29, TSPAN14, VIPR2, WNT7B
